Paper: PMC5656607
Source: Rummagene, which extracts columns of genes from supplementary tables. Genes are given as human symbols even where the study used another organism, and not in the table's order.

Column: 41467_2017_1062_MOESM6_ESM.xlsx-supplementary_table_RNA_genes_M-Unnamed_1
Caption: Pat208. Based on RNA sequencing of bulk tumor biopsies (Fig. 2a and Supplementary Data **3**)  Supplementary Data 3
Genes (10): CD79A CD79B HVCN1 BACH2 RALGPS2 BLK BTLA BANK1 FCRL3 FCRL1

Column: 41467_2017_1062_MOESM6_ESM.xlsx-supplementary_table_RNA_genes_M-Unnamed_4
Caption: Pat208. Based on RNA sequencing of bulk tumor biopsies (Fig. 2a and Supplementary Data **3**)  Supplementary Data 3
Genes (12): CCL5 CCR5 CXCL8 CCR1 CCR9 CCR7 CCL28 CCL3 CCR10 CCL25 CCL27 CCR4

Column: 41467_2017_1062_MOESM6_ESM.xlsx-supplementary_table_RNA_genes_M-Unnamed_5
Caption: Pat208. Based on RNA sequencing of bulk tumor biopsies (Fig. 2a and Supplementary Data **3**)  Supplementary Data 3
Genes (11): IDO2 PVR IDO1 CD274 LGALS9 HLA-G CD200 NT5E PDCD1LG2 VTCN1 TNFRSF14

Column: 41467_2017_1062_MOESM6_ESM.xlsx-supplementary_table_RNA_genes_M-Unnamed_6
Caption: Pat208. Based on RNA sequencing of bulk tumor biopsies (Fig. 2a and Supplementary Data **3**)  Supplementary Data 3
Genes (11): CD70 TNFSF14 TNFSF18 TNFSF9 SLAMF1 CD40 TNFSF8 CD58 TNFSF4 ICOSLG TNFSF15

Column: 41467_2017_1062_MOESM6_ESM.xlsx-supplementary_table_RNA_genes_M-Unnamed_7
Caption: Pat208. Based on RNA sequencing of bulk tumor biopsies (Fig. 2a and Supplementary Data **3**)  Supplementary Data 3
Genes (10): GZMM PRF1 GZMA LAMP1 GZMK GZMB GNLY CD226 FASLG GZMH

Column: 41467_2017_1062_MOESM6_ESM.xlsx-supplementary_table_RNA_genes_M-Unnamed_8
Caption: Pat208. Based on RNA sequencing of bulk tumor biopsies (Fig. 2a and Supplementary Data **3**)  Supplementary Data 3
Genes (7): RAET1E ULBP1 ULBP3 ULBP2 MICA RAET1G MICB

Column: 41467_2017_1062_MOESM6_ESM.xlsx-supplementary_table_RNA_genes_M-Unnamed_12
Caption: Pat208. Based on RNA sequencing of bulk tumor biopsies (Fig. 2a and Supplementary Data **3**)  Supplementary Data 3
Genes (16): INPPL1 CBL PTPN11 PTPN6 LAG3 PTPN3 CEACAM1 CTLA4 TIMD4 TIGIT PDCD1 HAVCR2 ADORA2A PTPN22 INPP5D BTLA

Column: 41467_2017_1062_MOESM6_ESM.xlsx-supplementary_table_RNA_genes_M-Unnamed_13
Caption: Pat208. Based on RNA sequencing of bulk tumor biopsies (Fig. 2a and Supplementary Data **3**)  Supplementary Data 3
Genes (33): TNFRSF8 CD69 NEDD4 CD84 CD247 LCP2 SYK CD44 IL2RA TNFRSF4 CD226 IFNA1 TNFRSF25 CD27 GRB2 LY9 LCK CD5 TREML2 LAT SLAMF8 PDE4C PDE4D IL2 PLCG2 CD6 PDE4B LAT2 ICOS ZAP70 CD40LG TYROBP CD28

Column: 41467_2017_1062_MOESM6_ESM.xlsx-supplementary_table_RNA_genes_M-Unnamed_14
Caption: Pat208. Based on RNA sequencing of bulk tumor biopsies (Fig. 2a and Supplementary Data **3**)  Supplementary Data 3
Genes (9): HS3ST2 TM4SF19 CLEC5A MMP9 GPNMB CYBB CD68 LGMN FUCA1

Column: 41467_2017_1062_MOESM6_ESM.xlsx-supplementary_table_RNA_genes_M-Unnamed_16
Caption: Pat208. Based on RNA sequencing of bulk tumor biopsies (Fig. 2a and Supplementary Data **3**)  Supplementary Data 3
Genes (20): B2M PSMB10 IFNGR2 PSMB9 HSPA5 JAK1 STAT1 CALR IFNG HLA-C HLA-B TAP1 PSMB8 TAPBP CANX IFNGR1 PDIA3 HLA-A JAK2 TAP2

Column: 41467_2017_1062_MOESM6_ESM.xlsx-supplementary_table_RNA_genes_M-Unnamed_17
Caption: Pat208. Based on RNA sequencing of bulk tumor biopsies (Fig. 2a and Supplementary Data **3**)  Supplementary Data 3
Genes (9): MNDA MEGF9 TRANK1 SELL NLRP12 EVI2B HSD17B11 KDM6B PADI4

Column: 41467_2017_1062_MOESM6_ESM.xlsx-supplementary_table_RNA_genes_M-Unnamed_19
Caption: Pat208. Based on RNA sequencing of bulk tumor biopsies (Fig. 2a and Supplementary Data **3**)  Supplementary Data 3
Genes (10): CXCR3 IRF7 CLEC4C LILRA4 PTCRA IRF8 IL3RA GZMB PLD4 PHEX

Column: 41467_2017_1062_MOESM6_ESM.xlsx-supplementary_table_RNA_genes_M-Unnamed_20
Caption: Pat208. Based on RNA sequencing of bulk tumor biopsies (Fig. 2a and Supplementary Data **3**)  Supplementary Data 3
Genes (16): IL1B IL18 IL15 IL12A TNF IL2 IL27 IL12B CSF2 IL3 IL6 IL23A IL7 IFNG IL11 IL21

Column: 41467_2017_1062_MOESM6_ESM.xlsx-supplementary_table_RNA_genes_M-Unnamed_21
Caption: Pat208. Based on RNA sequencing of bulk tumor biopsies (Fig. 2a and Supplementary Data **3**)  Supplementary Data 3
Genes (5): EOMES NFKB1 JUN TBX21 NFATC1

Column: 41467_2017_1062_MOESM7_ESM.xlsx-Sheet1-Unnamed_8; 41467_2017_1062_MOESM7_ESM.xlsx-Sheet1-Unnamed_16
Caption: independent cohorts. In the first cohort composed of biopsies from 110 patients prior to anti-CTLA**4**  Supplementary Data 4
Genes (9): IFNGR1 B2M IFNGR2 STAT1 JAK1 JAK2 STAT2 TAP2 TAP1

Column: 41467_2017_1062_MOESM5_ESM.xlsx-Supplementary_Table_mutationLis-Unnamed_3
Caption: From the five patients with initial response followed by disease progression, we focused on Pat**2**  Supplementary Data 2
Genes (241): RAG1 HNF4A CYP26C1 SYNJ1 CLCN7 TGOLN2 TBCC MAP1S ZNF607 EVPL PCGF1 RGR P2RX3 MYOM3 COL1A2 PHF20 SLC10A2 NKX2-5 PIK3CG GGT7 SLC41A1 DHX58 NLK NYAP1 ADAMTSL2 PDZRN3 WDR83OS MALRD1 PLEKHB2 REN KALRN SMG5 ELAPOR2 FCAMR BAIAP3 ZFPL1 PRG4 NIPAL3 CERKL OSCP1 WFDC10B DISP1 NCR2 TAOK2 CC2D1A CACNA1A GRID2 DYNC2I2 HLA-C OBSCN ANKHD1 HAS1 TBCB DOT1L TEX35 EDRF1 ZNF541 B2M C1orf53 FOXI1 TRAPPC4 SPNS3 CXXC1 THSD7B CUBN DLEC1 RASAL3 CACNG2 ARHGEF26 BPNT2 COL6A3 FAM229A ITPKC IMPG2 BCL9 UBE4B COL21A1 PTPRU MYO9B IGSF6 SULT1A1 FAM110C OR13C8 GRM4 LMX1B TUBGCP3 NPIPA5 PRKAG3 TONSL FBN3 SULT4A1 ENDOU NLRP5 COL9A2 MED17 SPTBN2 CD96 ZNF567 DNAH2 SMIM12 DYNC1H1 RANGRF PROX1 SACS ZBP1 DSCAM NOTCH4 RGL2 ZSCAN10 FCGBP SMG7 DMPK SH3RF1 ADGRD2 CPE MDC1 ARHGEF4 EGF SLC7A4 MBOAT7 RYR1 AKAP13 BLTP3A PRDM1 CYP1A2 KLHL38 ARTN LMOD1 HBG2 PGS1 FZD7 TULP1 MUC16 ACACA SLC67A2 MSRA EPB41 NCKAP1L IHH MICAL3 LAMB4 TSC1 SCN9A GCAT SLC12A4 BEND4 MGA TTLL10 IQSEC1 NLRP7 UBR4 CAPN12 SPTBN5 ZBTB7A PM20D2 POLR3E CRACR2A COL5A2 BDH1 OR2M3 MX2 B3GAT2 ELANE NTSR2 PTPRM KATNIP STEAP3 SYNPO2L PDE7A GRIK3 LHCGR CEP41 TRRAP PSG9 SLC4A3 TSNARE1 PRDM12 ZNF786 SHMT2 OR1M1 FOXI2 C14orf39 FBP2 ATXN2L NTNG2 ACAD9 CASZ1 MIGA2 HENMT1 PDHA2 MMP9 DIAPH3 ARHGEF11 SEC61A1 MAPK7 ELFN1 RNASET2 CD6 GALNT1 CAMKV DTX2 HPCAL1 ADAMTS7 PCDHGB6 ELP1 ZFHX3 VWA5B1 PAK5 NPAS4 CTNND2 SPEG DKK2 PAH ARID1B GP9 THSD1 DCLRE1B TCL1B C1QB TTLL3 ADCY8 ACTL9 P2RX4 GLP2R OR52D1 GGTLC1 ADH7 PRSS36 POLG2 COL27A1 MYLK4 PRDM16 BANK1 MTSS2 FERD3L MED25 OOEP AP5Z1 KIF26A ACSM6 RNF135
